Gene lists read by software from the paper's tables and supplementary files (Rummagene). Names were converted to human gene symbols, whatever the organism studied; row order is not kept.

Genes (10): APP, ERBB2, GSK3B, ITGB2, JUN, PPBP, PRKCA, STAT3, THBS1, TLR2
Column: fgene-13-875007.nxml--Name
Caption: follows: STAT3, APP, JUN, ITGB2, GSK3B, TLR2, ErbB2, PRKCA, PPBP and THBS1 (Figure 5B; **Table 3**)  Top 10 in network ranked by Degree methodSTAT3APPJUNITGB2GSK3BTLR2ERBB2PRKCAPPBPTHBS1

Paper: PMC9006073
